Paper: PMC11286637
Source: Rummagene, which extracts columns of genes from supplementary tables. Genes are given as human symbols even where the study used another organism, and not in the table's order.

Column: 432_2024_5892_MOESM2_ESM.docx-0-Gene
Genes (8): ANPEP CD44 GAPDH MYC POU5F1 PROM1 SOX2 THY1
